Paper: PMC6713323
Source: Rummagene, which extracts columns of genes from supplementary tables. Genes are given as human symbols even where the study used another organism, and not in the table's order.

Column: pone.0220843.s012.docx-0-Gene_name
Caption: 6A. Using RNA-seq analysis, 25 DEGs were identified in the ileum of weaned piglets (**S6 Table**)  Differentially expressed genes in the small intestine (ileum) between control and probiotics groups.(DOCX)  Click here for additional data file
Genes (21): C6, BPI, RSAD2, GCAT, LUM, PLA2G2A, ATP2C2, MMP3, CCL28, DMC1, SLPI, PRTFDC1, SMOC2, CHST4, CFI, CELF2, TMPRSS4, OLFM4, KCNE3, DMBT1, RNF180

Column: pone.0220843.s013.docx-0-Gene
Caption: (GAPDH). The expression of DEGs was conducted by qRT-PCR using the primers listed in **S7 Table**  List of DEG primers used in qRT-PCR.(DOCX)  Click here for additional data file
Genes (7): GAPDH, SLPI, C6, CFI, CCL28, RSAD2, GCAT
